Paper: PMC3618267
Source: Rummagene, which extracts columns of genes from supplementary tables. Genes are given as human symbols even where the study used another organism, and not in the table's order.

Column: 1756-8722-6-25-S9.doc-0-Symbol_of_gene_nearby
Caption: WI, respectively. The primers used for the plasmids constructs are listed in Additional file **9**  Additional file 9: Table S4The primers used for the plasmids constructs  Click here for file
Genes (8): IL1B, CD163, RGS18, NCF2, NCF4, NTS, PTPRC, BTK

Column: 1756-8722-6-25-S10.doc-0-Symbol_of_gene_nearby
Caption: as previously described [45]. The primers used for ChIP-qPCR are listed in Additional file **10**  Additional file 10: Table S5The primers used for ChIP-qPCR  Click here for file
Genes (10): ABHD16A, TMEM270, CCL3, CSF3R, PLA2G4A, ITGA6, JUNB, PPBP, HHEX, LMO2
